Paper: PMC12175323 (part 2 of 2)
Source: Rummagene, which extracts columns of genes from supplementary tables. Genes are given as human symbols even where the study used another organism, and not in the table's order.

Column: 40001_2025_2752_MOESM2_ESM.xlsx-S11-probeID
Genes (1495): MEX3C LRRC14 PODXL2 FGFR1 IRX3 ARHGEF18 NR1D1 RALB HMCES PRKCSH NDUFAF8 NTN5 HARBI1 LRCH4 EAPP PLAUR SLC35F6 ARHGEF3 FADS2 MSANTD4 PDF MCTP1 MAP1A AFF3 PITPNC1 LSG1 ESR2 ARHGAP39 STK38 PPIG RGPD8 RASA1 CMSS1 SOCS1 THBS3 SF3A3 TBC1D16 BMPR2 ARAP1 CADM2 TPPP CAMLG ABHD15 CNNM2 ADNP2 C8orf82 ZGLP1 NEU1 STXBP3 TARS2 JRK MLX ANKRD36B TNXB SCAF8 JOSD1 PDCD1LG2 PAPOLA PIK3C2A CSTPP1 TEK RPRD2 TEF AGBL5 BRD3OS SULT1A2 NCR3 ATXN7 FCGR3A RIMS3 CHST12 BBS1 VWA8 SSH2 POLG2 BTG2 UBXN2B BACH2 HTR6 CUL9 SMAD4 TET2 UBE2B TSSK6 CD47 EHBP1L1 ZFP36L2 WDR55 PROZ SAT2 LOXL4 CEND1 POGZ KHK TAB1 NAA40 ACTR1B TRAT1 SLC20A2 EDEM2 GPR137 ZMAT5 ITPKC CMTM7 SLC25A46 FES AP1G2 CYP27A1 RPL13 TUBGCP4 CNIH2 ING5 SLC22A15 IQCB1 PACS1 MRPL33 EED PARP10 SLAMF7 BECN1 SETD1A PALB2 BRD7 C4A ABHD5 THEMIS GDF11 ERBB3 PPIL2 SMARCD2 ELMO3 KLHDC8B CCDC127 RGS14 ZNF24 RCE1 RARS2 THUMPD3 TRIM8 SLC35A1 DEXI RAB13 STMN3 PCSK7 SIK2 DGKZ DACT3 WARS1 CHMP1B SLC25A12 NFKB1 LY6G6C ZNF554 ACP2 RCOR1 CNRIP1 IMPG2 DPCD SNX19 TUFM KCNMB1 TMEM106A PBXIP1 NFE2L3 BRK1 SERPING1 TRIM10 HIKESHI PMPCA JAKMIP1 VWCE IL2RB TCF7L2 USP4 TRAF1 SLC68A1 TSHR IKZF3 EIF2AK3 CARD11 TWF2 DGCR6 DCTPP1 SUFU PCNX3 MRPL9 TAF11 MPDU1 GSDMD NSF LTBR CDK5R1 NAGA NUP88 BCL2L11 PARK7 EFEMP2 PRR15L SANBR INPP5B MAPKAPK2 ESYT2 PI3 ABITRAM ETF1 POLR2E TXK PRR14 BCS1L CD101 CLEC16A GPR137B SNX20 EDARADD STAT5A PRKCB IL33R MMP24 CNTLN SNX1 DCHS1 GLYCTK CKB MARS2 CRK RAF1 ACTR1A PLCL1 KCTD13 LCLAT1 ADORA1 TOX RAB29 RO60 PTPA ABO ALS2 RAB27A RMI1 PRIMPOL SIRPB1 FSCN1 ATP5PD RMDN3 SCD5 GPR75 PLPP5 IL12RB2 CPEB3 IL6ST H2BC4 UBA7 RGL4 GLB1 ZFP36L1 NIF3L1 HAT1 AGO1 WNK2 ATP11B KCTD2 NMB ICOSLG STXBP4 PNPLA6 KAT5 BBS12 TMTC1 MSL2 PGAP2 IKZF2 BAD PPP6C PTPRN PPP2R3C SORCS3 CDHR1 CADM4 MYO1G MYO16 WNT11 RAMP1 STK32C TMBIM1 NUP43 ATF6B SMCR8 LRRFIP2 PRR13 TMEM51 CETP PPP3CA TNIP3 PMEL SREBF1 EDN3 RBM27 SHPK ARPC3 ZNF165 MANBA METTL9 MMP24OS P2RY11 HYKK KCNH3 RBM22 SNX16 SLC26A6 TOB2 ARID5B REEP4 UBE2M UTP11 ANKLE1 DOCK7 CREB3L4 SON KIAA2013 CCDC88B DDHD2 NADSYN1 GAB2 CCDC191 FAM193A TANK NPIPB6 BEND4 SOX15 IMMT UBE2L3 ZNF318 IRGM DCTN2 PRXL2B NPLOC4 GCHFR KCNAB3 MTHFD2 DUSP11 MPPE1 RPL22 NDUFAF7 FHIP2A SMARCA4 MRPL23 ABCB9 KRTCAP2 YPEL4 CRAT ZNF660 PSTK B4GAT1 ARPP19 PRMT6 C1orf159 CRELD2 GOLGA4 TENT4B MOV10 ZNF281 P4HTM PATZ1 HOXB2 ARHGAP15 PKN3 DEF6 SUSD4 ERAP2 ZFYVE21 KNOP1 TEKT2 AKAP13 KLC2 ITLN1 LGSN LZTFL1 C6orf47 PAX8 SLC29A3 RNF169 DNAAF11 MTF2 ZNF594 CNPPD1 RING1 CBX4 TMIGD3 TMEM216 ANTXR2 DRAM2 SELENBP1 SHLD3 OS9 LRRC37A PIK3IP1 MAP9 PEAK1 SKAP2 ODF2 COMTD1 FBXW2 SMARCC2 DGCR6L CORO1A ZNF76 GAPVD1 MAN1A2 GPANK1 CDK4 HOXA2 GPR25 SLC22A5 MYBPC3 CD52 SOWAHC VPS29 CGREF1 CDC7 CTNNB1 C16orf86 PLEK INO80E DENND1B SH3PXD2A HOOK1 LRRC25 IQGAP1 TRIM28 INSR HOXA3 KLHL9 SMIM19 APTX PHETA1 ACTN3 SPATC1 YPEL1 NDUFA2 CALML6 SNIP1 FDPS COA5 SEC16A ACE PPHLN1 TANC2 PTBP2 RCBTB1 INTS5 MAP1LC3A ZNF398 ARPC1B FYN EXOC6 CHAF1A RPL12 MFHAS1 SLC67A2 CISD1 NINJ2 CBX3 SLC15A2 PSMB10 PIEZO1 PRXL2A SEMA4A SLFN5 BTN3A2 RNF19A PANX1 TRAF5 SNTB2 AAMP ACADVL CUL2 NPIPB2 CMTM6 PTDSS2 PKD2L1 CLNK PNMT ZKSCAN4 PYM1 CENPU EIF2S2 DDX5 DCLRE1B LEMD2 PLEKHF2 LMF2 DPEP3 TRMT10C CARMIL1 SLC22A4 GNL3 PVALB SOBP TRIM35 ATP2A1 NME4 KMT2E DNAJB9 FAM234B TAF2 SMU1 SNRPC MYO5B ZC3H12C MTCH2 RFTN2 RARG ZNF785 CIMAP1B PYHIN1 CD164 SGTB CD86 TRPC4AP PHF19 SPPL3 TMX2 SLC35B2 SWAP70 ARL3 ANKK1 USP35 SH2B1 IL34 DAP3 MAP4 DDX28 ZC3H4 CISD2 PVRIG ACTR5 CLP1 LMTK1 RETSAT APOM KYAT1 MATN2 ZNF100 SP140 ARL13B MAP3K11 VEGFB ADCY7 SPCS1 STX6 LRRC37A2 SP4 MANEAL RAB44 CLN5 TAF1C GDPD5 CHEK2 ATP13A2 EIF3C FAM216A DOCK3 ZNF641 ZSCAN16 ANKFY1 PTPMT1 FAM167A FAM13A PCCB ILRUN HPD ENDOG MED19 PPP6R1 MFN1 GART ZNF771 COX6B2 TERF2 CDK11A KLF12 MAP7D1 DAGLB TOMM22 MAPK3 ZNF311 CXXC5 PPP1R11 PRRC2A FOXN2 RWDD2A GP9 DNPH1 ATP11A SCYL1 ATP10A PRKCQ HLA-DOA RUSC2 TMEM116 CYP21A2 CD3G KAT2A ADAP1 RPS6KA2 NASP PGLYRP1 ST13 EIF5 IDUA SLC23A3 CBL SUGP1 FLOT1 FDXACB1 CXCR5 PJA2 GGT7 ARHGEF7 DSE AP5B1 PAQR3 VAT1 DHFR2 ST7L FBXL20 FAM222B GLB1L2 FBLL1 SLC25A24 NFATC3 VPS4A ADARB2 BRD3 DHRS13 COLEC11 RPS26 ATP5MK ZNF74 FAM120AOS NEGR1 TRIM46 ETS1 INTS12 TYK2 PRRT1 PXK MAST3 FAM89B FMO5 MEI1 HMG20A PTGES3 NEMP2 EPS8L2 ZMYM4 HYAL3 C21orf58 SLC25A39 PHLPP2 MCL1 AS3MT ATP5IF1 HDGFL3 ZDHHC2 SCAND1 HLA-DQB2 PPARG TNNI2 ZDHHC8 ZNF217 MAU2 AKT3 RAD50 TNPO1 PEX16 KIAA0319 GALK1 ZNF445 SKIC2 SHE RTN3 HLA-DQB1 GRAP HOXB3 LRRC23 MON1A ZBTB25 PBX2 SLC35G5 SIRT1 ANKRD46 CYTH1 PAQR7 SYTL3 AKAP19 LRRC42 ZMAT2 GLT8D1 NBR1 ZSCAN12 MED1 REXO2 NIP7 SHQ1 HOXA5 MARCHF3 ITIH4 FAM53C PDIA3 RPLP2 UGT8 RFT1 SFMBT1 BRAF COQ7 PPIL3 BTRC MAPRE3 KCTD10 HSP90B1 FADS1 ARL17B DRC5 CDC37 ELL2 ZNF638 SEPTIN2 MVB12B MTHFD1L CD27 CEP85L HTT TTYH3 EGR2 IL7 GCH1 PSME4 PANK4 ATG101 NOTCH4 CPNE1 TPM3 MDH1 THAP3 NBN ASB8 ZNF503 GATAD2A KCNC3 TAF10 SIGLEC6 NAA80 VAMP3 GPX1 PLEKHM1 IFT57 PGM3 CCDC24 SKAP1 TNFSF4 IL12RB1 IL12A NEK4 AGER MCM9 WASHC1 RBM6 GDPD3 BLK HARS2 ZDHHC5 ARFGEF2 DCBLD1 MRPS7 TNFSF12 VNN2 PTDSS1 KLHL18 AP1S3 CNIH4 THTPA ACAP1 HGSNAT SUN2 MLLT1 PPP2R5B STAG3 SLC18B1 ELP5 TMEM171 CD247 SPSB2 POFUT4 MRPL48 STAT6 ARHGAP19 COQ2 NDRG4 VIT TMEM80 MBOAT7 IGSF6 XBP1 PEX13 FAM221B ITCH IFRD2 PTPN22 ZFTRAF1 SFRP5 KCNE3 SMURF1 FAM177A1 ELL ZCCHC7 ZNF655 LCN2 TSGA10IP COX8A ACER3 PSMD11 TNFSF13 STK35 CERS5 IFNGR2 TGOLN2 NAXE HSPH1 METTL8 CEBPZ MDC1 HRAS SNX27 SCFD1 TSEN34 FPGS TNFSF14 TYMP MARCHF5 SACK1D H2BC15 ANKRD55 PIP4K2A CXCL5 GCC2 IQSEC1 ADRB2 FNIP2 GSTO1 BLTP3A SCRN2 CENPK NUDCD3 PMVK RABEP1 BICRA ZNF430 IPMK TRIP6 PLCB3 CRACR2A ARMC1 SMDT1 PDS5B DNAJC8 CTSB KLHL42 CXCR1 ITK ST3GAL6 FBXL22 LGMN CFDP1 FMNL1 ARHGAP27 TCF7 PEG10 PTCH1 FN1 CTC1 TNPO3 SPATC1L CRYBG2 C17orf75 C1orf87 KEAP1 LAX1 C2 S1PR1 TSPAN31 PIGO THAP5 BEND3 BANF1 CHRNB1 ZNF823 TMEM156 GPR153 CIITA HIPK2 TMEM259 TRAPPC13 ZDHHC4 POLG R3HDM2 GLTP DAP SETD2 NT5DC2 OPN3 PPP1R16A UTP18 CEP57L1 POU2F1 AHI1 SESN1 CCR3 TTC28 CHMP2A IFI16 CD244 PLEKHA1 EIF3CL ORMDL3 ZBTB35 KDELR2 CD200R1L MGMT ARID5A FCRL3 ITIH3 FRAT2 SLC39A1 RASIP1 REELD1 RPP14 NCKIPSD SNX32 RORC CSNK1G1 TOP6BL ZNF142 ZBTB14 ENO4 ABHD16A FKBPL BAZ2B C1QTNF4 CADM1 CTSH ZNF442 MIA3 MAD2L1BP SENP3 DDB2 C12orf57 TMEM178B IRF6 MRPS33 CCDC71 LSM2 ID3 PUM2 WDR83OS DARS2 PSMB4 ZBTB38 GANC ACD PABPC4 NDUFA13 BLTP1 ZNF683 ZNF827 SPAG1 TUBB PHRF1 YY1AP1 LMAN2 MRM2 ITGAL TTC34 CCZ1B ZC2HC1A CD44 ANKLE2 IL18R1 PTPN23 SLC45A1 TBC1D30 TTC14 RIT1 PHB1 SF3B1 TOP3A WDPCP ACADM THRA REL UNC13D ALPK3 STK31 ERAL1 RAD9B PIK3R3 MYRF TGFBR1 TMED1 LYZ PRMT2IP IRF3 CD226 ESAM RERE NR1H3 RABEPK KCNG2 SLC33A2 TRAF6 SLC38A1 PCMT1 ADCY9 PRR5L PDCD6 GFI1 TNFRSF14 LYG1 IL24 CDKN2A ADO GLI1 EEF1AKMT3 PM20D1 MTX1 PUS10 MMEL1 CAPZA2 CDKL3 CDC50B ITSN1 TRPS1 UBE2E3 LIMK2 RPS11 NSMCE1 MAGI3 CCDC17 CLCN3 MGRN1 VCP ADGRG5 EFCAB5 XPO1 SHTN1 RRAS CSNK1G2 PPWD1 DHX35 TCF7L1 CPD BAG5 SAMD4B CXCR4 TRABD STT3B NAGLU PRUNE1 ZSCAN2 PHIP STAU1 ASGR1 GPBAR1 RPS6KB1 REV3L NPIPB12 DSCC1 CDIP1 CACNA1I INAVA NHLH1 DDX59 NAPSA ZNF362 LRP1 ZNF777 DVL2 SIK3 PCNX1 ABHD17C ACLY AGO2 RFX2 RTF1 MZF1 BATF3 RXFP2 DDX17 RNASEH2C HEBP1 CRB2 PRSS16 HEXIM2 TRAPPC2L NFKBIE GPC2 RCN3 SAE1 CCDC152 COPZ2 NUCKS1 DMAP1 EIF5A COQ8A ANP32B STAT3 DCAF8 PGBD1 ZBTB10 IK NUSAP1 GSTK1 DPP8 PRDM11 TNFRSF18 LYN YRDC BBS4 CSNK2B ANKRD54 BLMH CCDC116 CDKN2D PLEC SLC41A1 ERBB2 STK24 IQCN RNF123 CCDC12 CSDC2 INKA1 GNG8 ALG8 PARM1 CARD9 SUOX ZMIZ1 PHACTR4 GNG2 LMAN2L ZNF746 MED24 TBC1D15 CTLA4 UNC50 RABGAP1L BAG4 PLEKHJ1 SH3YL1 CORO6 RHOBTB1 GPATCH4 GAL3ST4 ZC3H3 RBM26 UBE2E2 TG NDST2 EDC4 OIP5 RIPOR1 RPAP2 NT5C SPRYD3 TWSG1 NDUFS2 ALG12 NR6A1 SLC12A7 UBR3 STARD10 ASF1A MPHOSPH9 GPN3 FCER1A FAM168A OGFOD2 SYNE2 GNS RGL3 ZNF584 PSMC3IP SPNS1 LMO4 MLXIP H4C8 MPV17L2 DOK6 C5orf63 SLC66A2 EMB CCR2 SENP6 MDFIC C2orf92 TCTN2 IL6R SNRPD2 SPATA2L CBX1 HROB ZC3HAV1L CENPT TDRD9 NELFE CD46 HCN3 TSFM LSM14A FAM184A RMDN1 PSMD5 CCDC200 PSEN2 TRIM23 BMAL1 CTDNEP1 ATP6V0A1 ADAM15 THOC7 ANKRD44 JKAMP GSDMB SUMO2 NEIL2 RPP21 PPP2R2B INHBB EP300 ACVR1B LRFN4 ARPC2 COPA C11orf58 SPATA33 TTLL4 TMEM63B SCRN1 SEMG1 PLCB1 OSER1 YWHAH MAP3K14 PLA2G6 DIMT1 TP53INP2 DNTT GPR18 MCMBP PSMD6 FCER1G CCDC92 COL7A1 PTPN12 UPB1 PILRA NSD3 FOXK1 CDC20 UBXN2A EVPL SELENOP CENPW NCOR2 KIF26A EPB41 ASPDH CDAN1 MROH8 EIF3B SLC5A10 C4B ITGB7 FOXO1 BTN2A1 TPR JAK2 GLDC CEP95 GIGYF1 MMAB GID4 SLC35E1 SPMIP4 NBEAL2 PGAP3 TTC24 SCNN1D CELSR3 SSBP2 HSPA6 DYNLT5 GATA3 ANXA6 DTD1 DHRS3 CCDC122 CSK IER3 PPT2 NCSTN CDC25B XPNPEP3 ARL6IP4 LHX4 P4HA2 TP53I13 AP3B2 DDX56 DNMT3A PANK3 PNPLA2 JAK1 KIF20B INPP4B APOBEC3A ADD3 DNMT3B ZNF282 CD70 HOXA1 LTA LOC128966744 ARC SLC37A4 ICAM3 FOXO6 NOSIP SP1 RSRC1 BTN2A2 EPS15L1 EEFSEC PRKAG3 SART1 SATB1 SYNGR1 GRAP2 UBAP2L STAC3 MED15 FAM117B HOXB4 PHOSPHO1 NT5C2 SLC26A1 LNPEP EXTL2 PDIA6 FRAT1 CCZ1 LSP1 PPP1CB SSBP4 ANP32E KLF10 PPP1R1B CBX8 TPRA1 KCTD11 C1orf216 PITPNM2 DUS2 CD83 CDC14B RWDD2B PANK1 PSD4 PPM1M LRRC37B TBX6 CA8 PIDD1 ARL4C YAF2 WDFY1 AK9 ABTB1 UBASH3A DGKQ ZKSCAN8 KDM8 LMBR1L ACAA2 SCRIB RALGPS1 DDX31 HAUS8 EAF2 IFNAR2 MAIP1 IL7R RNF185 RAB18 RRP12 IMPDH2 ATOSA ABHD11 DTNB CKS2 USP47 SAYSD1 IRF1 CCS MON1B TRAF3 CDH4 ALMS1 ZBED4 C19orf12 PSMD4 ALG9 ZFAND4 MYH7B RANBP10 CDKN1A CITED2 ADAMTS6 WNT3 LRRC57 PDK1 PHF5A MEF2C MIEF2 LTAP1 CD2 SCAP B3GNT2 ZNF276 ITPKA TMEM258 ZFP90 UHMK1 FTCD ELP2 RNASET2 ZNF460 PWWP2B MERTK LIMA1 B3GALT2 MRPL20 GABPB2 ACTB DOP1A GRB2 SNF8 SDCCAG8 TBC1D13 ABCF1 MEAK7 SYT11 PSMB7 CDCA2 B3GAT1 PPP2R1B MARCHF9 ANO9 SERP1 ADAT2 TIE1 CD5 BANK1 CDC5L NDFIP1 PRSS51 DAG1 ZBTB46 GALK2 OTULIN CFAP68 CRTC3 DEPTOR ZNF664 MED27 LTBP3 PSTPIP1 FHL3 CATSPER1 ALG5 CBLN3 KIF11 BRCA1 H3C4

Column: 40001_2025_2752_MOESM2_ESM.xlsx-S11-Gene
Genes (1498): RFX2 PHLPP2 BRK1 ZDHHC2 DDX5 CKB GLTP CISD2 CA8 FCRL3 CD46 ALG12 BCS1L LNPEP LRP1 C21orf58 SATB1 MEI1 RTN3 DYNLT5 R3HDM2 RARS2 VNN2 IFT57 IL2RB DUS2 VPS4A FAM117B SPSB2 REXO2 ZNF74 ZDHHC4 HARS2 ZNF142 PI3 MMP24 SOBP RALGPS1 SNX27 PLCB1 DGKZ TSFM MAPRE3 BCL2L11 TMEM258 TRIP6 RAB18 SP140 VAT1 CUL9 MAP1A UHMK1 ACTN3 KIF20B CTLA4 SUMO2 ANKRD46 TRAPPC2L PGM3 POLG EFEMP2 TRAF3 GGT7 FDXACB1 SLC41A1 ARPC3 APOM TWF2 HIPK2 RANBP10 UBASH3A ACP2 IL18R1 NPEPL1 BANF1 IL34 SLC20A2 SLC35A1 DTD1 CENPU GSTK1 RGL4 TP53I13 EED PTCH1 DOCK7 BEND4 PLPP5 DOP1A PSMD11 PTPN22 AAMP PSMB10 ADCY9 TERF2 MSL2 STARD10 CXCR4 SOX15 ETF1 IL12RB2 PHF5A NIF3L1 SULT1A2 DAP SETD2 MERTK TSSK6 SPATA33 KIF26A PKN3 XPO1 SERP1 LYN NFKB1 SLC66A2 KCTD13 SLC15A2 PNPLA2 GPX1 ITK PILRA MROH8 NR1D1 TNPO1 CD83 TPR ZNF398 TUBGCP4 BICRA ATP5IF1 LMO4 MRPL48 CD101 PLA2G6 PSMD5 GIGYF1 SIK3 HARBI1 CDIP1 SHLD3 PJA2 DDB2 C5orf63 IQSEC1 OPN3 ZNF311 RPP21 PGAP2 INPP5B MAP1LC3A CADM1 EMB KAT5 RMI1 MTCH2 CCDC191 TMEM216 TOB2 KDELR2 GPR153 GSDMD CNNM2 CD27 PCNX1 ZNF771 GABPB2 SERPING1 LHX4 ATP10A STK32C GRAP RGS14 HOXB3 SLC67A2 ZBTB14 PLEC RETSAT MRM2 PLCL1 THUMPD3 LRRC37B RO60 ACADVL RPS6KA2 ELL ITLN1 ATXN7 TXK TEF WDPCP NELFE CXXC5 ITPKC SLC38A1 FAM13A FCGR3A CD3G ERBB2 HTT NAA80 TCF7 DEF6 NT5C CAPZA2 HAUS8 PPP1CB LRRC25 MPDU1 P4HTM SSH2 CDH4 PXK BRD3OS DNMT3A ZFTRAF1 CRK GLDC FADS1 ADAMTS6 SMURF1 CD247 PRUNE1 PPP2R1B DNAJC8 CISD1 H3C4 PTPMT1 FAM222B NDUFA13 UTP18 CYP21A2 ZNF638 TMIGD3 RAB44 GCHFR YRDC CBX8 MRPL20 SHPK SOCS1 SF3B1 TSGA10IP MARS2 FHIP2A MRPL33 TYMP ABITRAM RFTN2 PHF19 DCTPP1 SDCCAG8 NEGR1 BLK RCOR1 TTYH3 STMN3 IKZF2 THRA HAT1 NCR3 RAB13 UBA7 KLHL42 AGER MEAK7 ZBTB10 MTHFD2 HOOK1 ACE FAM216A CCDC24 MTF2 SEMG1 CSK PRR13 PVALB TNNI2 TRIM35 PATZ1 DCBLD1 PIK3C2A TMEM178B LIMA1 FAM89B MIA3 PTDSS1 LRRFIP2 COQ8A RWDD2A SUFU RNF185 STK35 ADAM15 GDF11 VWA8 SUGP1 SCAND1 MON1B RPP14 PHACTR4 EIF2AK3 SMIM19 PTBP2 DNTT SPAG1 EIF5 SSBP4 HOXB4 BAD TWSG1 TPPP EXOC6 DAGLB FBLL1 TOMM22 FOXN2 ADAP1 PANK1 CIMAP1B CDC14B HEBP1 ZNF655 SREBF1 ZC3H3 SHQ1 GFI1 MRPS7 MATN2 BBS4 HOXA3 DNMT3B DACT3 CD164 SP1 IMPDH2 AKT3 AKAP19 ZC3H12C PSEN2 CDKL3 RXFP2 INO80E SEPTIN2 YWHAH INSR STAG3 NCKIPSD APOBEC3A ZDHHC8 CD200R1L FGFR1 PSMD6 ADORA1 WDFY1 PVRIG STAT6 PTPA CHAF1A CTNNB1 SESN1 IL12A PRSS51 APTX COL7A1 EEF1AKMT3 FBXL22 PMEL KLHDC8B SLC22A4 ZNF217 C19orf12 ZMAT5 HOXA2 YPEL4 PGAP3 RAB27A HYKK RBM6 NR6A1 IRGM TCF7L2 B4GAT1 GLB1 PNMT KLC2 MED19 CPNE1 SAYSD1 MRPS33 IFI16 PSMB4 ATP5MK GCC2 SNX20 SAT2 FAM168A ZSCAN2 BBS1 PODXL2 GPR75 LMAN2L ATG101 CERS5 SGTB STX6 TTLL4 CPEB3 RAMP1 SNRPC FAM53C C4A NEK4 SLC37A4 RABEP1 IRF1 CKS2 ITCH TRAF1 SFMBT1 ZNF777 DOCK3 ELMO3 ZNF430 CRACR2A PLEK PSTK MAN1A2 ARPP19 NBR1 GLI1 CRELD2 SART1 TAB1 STAT5A UNC13D POLG2 ACTR1A ZSCAN12 CORO6 ENO4 CEP85L ARID5A KCNMB1 MGRN1 SKAP2 MCM9 NTN5 MAP4 ANKRD54 SPPL3 DDX59 ZMYM4 CHMP2A FAM120AOS MAP9 ZNF442 EIF3CL FCER1G ZBTB38 EEFSEC CEND1 ANKRD55 LTA SENP6 DARS2 UBR3 ANTXR2 MCMBP ZNF584 DDX28 PUS10 HOXA1 SH3YL1 METTL8 TMEM80 GID4 NUSAP1 TUFM SMARCC2 TCF7L1 ASF1A BRD7 MRPL23 JAK1 CBLN3 ITGB7 ADO HSPA6 RPL22 IMPG2 RNASET2 TNFSF13 C2 GPR25 NCSTN TIE1 MAD2L1BP KRTCAP2 ESR2 PPIL2 OGFOD2 PCNX3 PANX1 SNRPD2 ITGAL DEPTOR FTCD ZBED4 ALG8 CD52 TMBIM1 CCDC116 RING1 ST3GAL6 CETP LRRC23 VCP MAPK3 ATF6B ZNF24 THTPA TTC28 IQGAP1 SKIC2 DGCR6L STAC3 LGMN VAMP3 RMDN3 BLTP1 EPS8L2 PMS2 MRPL9 GLB1L2 SNX19 EDARADD PALB2 NUP88 TNFRSF18 ARC DDX17 ADGRG5 MFN1 KLF12 PCMT1 USP35 LOXL4 CAMLG ACTB NT5C2 SEC16A FOXO1 WARS1 POU2F1 HYAL3 TDRD9 PMVK DHRS13 KCNAB3 CEBPZ TEKT2 RAD50 RFT1 MVB12B CGREF1 ITIH3 SH3PXD2A CCZ1B SIRT1 LTBR MARCHF3 ALG9 RTF1 RNASEH2C MAP7D1 FPGS SNF8 GALK2 ARPC2 CNIH4 LAX1 SENP3 CDC37 BEND3 GNL3 TSHR LEMD2 POFUT4 PCCB INTS5 LSP1 ETS1 PPM1M KCTD2 KYAT1 CNPPD1 PIDD1 NR1H3 ACADM SMCR8 B3GNT2 STK31 CCDC92 ARL17B NSF RIMS3 TAF1C C17orf75 ZFYVE21 PRXL2A PEG10 GNS ANKRD44 ARHGAP19 ITSN1 EP300 FN1 CHEK2 SP4 CLP1 HLA-DQB2 DCLRE1B PLAUR GAL3ST4 ANKK1 CDCA2 ZNF100 VWCE HROB PAQR3 SLC22A5 ARL4C POLR2E TAF10 JOSD1 EVPL PAQR7 CDHR1 RORC PRKAG3 SCFD1 MLX RPS26 SLC18B1 RNF19A PITPNM2 ALS2 RRP12 EIF3C SLC39A1 DNAJB9 MDFIC PRKCSH BLMH ZFP36L2 FRAT1 CSNK1G1 STK38 FDPS LTBP3 NDFIP1 MYRF BRCA1 CYTH1 COQ7 IL24 NASP THBS3 CXCR1 TSPAN31 PRR5L FES EAF2 GDPD5 MDC1 ARHGAP27 SYNE2 TRPC4AP KCNG2 KCNC3 CSNK2B NCOR2 MBOAT7 TNFSF4 PRMT2IP ARHGEF3 PHRF1 PPP2R2B AP3B2 FHL3 RCBTB1 RUSC2 ZNF276 LRRC42 HCN3 SSBP2 ASPDH NSD3 SIK2 FADS2 AP1G2 SPATC1L RCN3 NAA40 GLT8D1 EGR2 ZNF683 SPCS1 TAF2 NPIPB6 PRR14 TMEM156 CD44 SCRN1 CHMP1B CCR2 CHST12 MAGI3 YPEL1 AFF3 GAPVD1 RBM26 SEMA4A TRMT10C PIGO SAE1 SIGLEC6 ZCCHC7 BTRC XBP1 TBC1D13 TRAT1 UBXN2B STXBP4 THOC7 SCYL1 SHTN1 PGLYRP1 CD47 PSMC3IP PDK1 STAU1 GANC ACLY PSD4 PARP10 CARD11 PDCD6 RBM27 ITPKA ABHD5 DCTN2 IRF3 DGCR6 NIP7 AKAP13 MED24 SWAP70 SACK1D SKAP1 PROZ ZNF282 NADSYN1 GNG8 CADM2 LRRC57 ZNF823 PIK3IP1 ATP2A1 VIT UPB1 PDCD1LG2 ZGLP1 UBE2B ZNF785 RPAP2 C6orf47 ZNF746 CDKN1A ZNF594 PBXIP1 SMARCA4 KIF11 ANKLE1 TPRA1 ARHGEF7 TNIP3 PYHIN1 CDK11A KEAP1 TRIM23 IDUA FAM234B CTC1 CTDNEP1 ZBTB25 MED15 NBN DVL2 PRIMPOL YY1AP1 NFATC3 ZNF641 ARL13B CALML6 PITPNC1 DRC5 ABHD15 PRRC2A KAT2A LSG1 ARFGEF2 MYH7B EDN3 SCAP IL12RB1 ACAA2 ZNF445 MAPKAPK2 CSDC2 CACNA1I KLHL9 IFRD2 WNK2 CLCN3 BTN3A2 UBE2L3 TMEM63B MEX3C PYM1 TRABD PLEKHF2 EIF5A MED1 WASHC1 TNFSF14 IQCN NINJ2 MANBA AGO2 CDC7 SAMD4B TTC34 EPS15L1 LMF2 ST7L TOX TANK SLC25A39 CENPK CUL2 PHETA1 CBX4 ATP13A2 LRCH4 MYO16 PARK7 TRAF6 NUCKS1 TGFBR1 TBC1D16 ZFP90 DPEP3 ZC2HC1A ZNF165 IQCB1 DCAF8 ZNF281 GPANK1 ESAM TBC1D30 PPP6C ASB8 BTG2 CD226 KCTD10 ICOSLG HDGFL3 KDM8 BTN2A1 CRYBG2 DEXI CDK5R1 FOXK1 ACD RASA1 MZF1 P4HA2 MDH1 MIEF2 DUSP11 LRRC37A LYZ RPLP2 LY6G6C CELSR3 HSPH1 MTX1 FAM184A H2BC4 TTC14 SLC35G5 RIPOR1 MYO1G DAG1 VEGFB EDC4 HTR6 EFCAB5 CCR3 INPP4B UBE2M GRB2 LYG1 GP9 TG SLC25A24 CCDC127 GDPD3 CLNK NPIPB2 PRKCB PCSK7 GPATCH4 GPR18 NEU1 IL6R TENT4B TMEM106A CD86 POGZ ZNF664 TMEM116 PUM2 PANK4 DDX31 TUBB ZNF660 HIKESHI CD2 SNTB2 BMPR2 IFNAR2 REEP4 HOXB2 PABPC4 NBEAL2 DENND1B IGSF6 ARMC1 CIITA PEX16 RNF123 SETD1A REL ELP5 MMP24OS MON1A KHK SCRN2 SLC35F6 PPP2R3C TMTC1 FAM177A1 TCTN2 FMNL1 GCH1 NUDCD3 ANO9 RERE CMSS1 SLC68A1 SCD5 KLF10 C1QTNF4 DSCC1 MED27 RAB29 COX8A FRAT2 ODF2 SLFN5 CD5 CREB3L4 CITED2 DGKQ SLAMF7 FCER1A PTGES3 CDAN1 MCL1 DPP8 CEP95 TARS2 ORMDL3 ID3 SLC25A12 CDK4 C2orf92 HSP90B1 CATSPER1 MAP3K11 CBX3 CYP27A1 JRK UBE2E3 SYT11 INAVA MFHAS1 PIP4K2A C1orf87 RAD9B MPPE1 MOV10 BRAF CCDC152 PPP1R1B SOWAHC ABCB9 LCN2 AP1S3 C1orf216 CFDP1 PAX8 PDIA6 ASGR1 PLEKHM1 MYBPC3 ACVR1B OTULIN PPHLN1 DIMT1 ARID5B PTDSS2 CFAP68 FMO5 FNIP2 WNT11 CBX1 PPT2 NHLH1 WNT3 OS9 MTHFD1L IRF6 WDR83OS SNX16 ATP5PD ZFAND4 BAG5 LRRC14 DNPH1 PIK3R3 DAP3 ZKSCAN4 BOLA2-SMG1P6 TP53INP2 ZBTB46 GLYCTK MAIP1 KIAA0319 PWWP2B MANEAL TRIM46 THAP5 ARL6IP4 BRD3 UBXN2A TOP3A IK SNX1 COQ2 GPC2 KMT2E CLEC16A AP5B1 ATOSA DHRS3 DMAP1 EIF3B TRAF5 SPATA2L SLC25A46 COMTD1 CBL YAF2 BLTP3A SLC23A3 C1orf159 ZC3HAV1L SYNGR1 ADNP2 RPL12 SLC29A3 MYO5B NFE2L3 TEK PPARG MMEL1 TTC24 AGO1 ZSCAN16 IL6ST NEIL2 CRAT ABCF1 P2RY11 DSE ARAP1 DCHS1 SYTL3 AHI1 GRAP2 RAF1 BAG4 ADAT2 BTN2A2 ADARB2 PRXL2B FLOT1 PPP1R11 RMDN1 KNOP1 FBXW2 DOK6 CENPW NDST2 ATP11B PPP1R16A CORO1A NDUFA2 STK24 ERAP2 RSRC1 CCDC88B SNX32 PRR15L SELENBP1 CTSH CMTM6 MGMT STT3B CEP57L1 ZFP36L1 COX6B2 NPLOC4 ATP6V0A1 ACTR5 CD244 GSDMB C8orf82 MAP3K14 PPP3CA FAM221B ANKRD36B PIEZO1 COA5 ALPK3 SCAF8 SIRPB1 PAPOLA NAPSA ERBB3 BANK1 CHRNB1 CDC5L OSER1 PMPCA TET2 TMX2 MLXIP VPS29 MEF2C JAK2 DDX56 IMMT ABTB1 HFE NME4 ICAM3 CCDC122 IKZF3 IL7R RNF169 FAM193A MAST3 EDEM2 IPMK EXTL2 NDUFAF7 ILRUN GNG2 ABO CD70 PPIL3 ZNF460 ACAP1 TMED1 ALMS1 DDHD2 PTPN12 TRAPPC13 PRMT6 PHIP KIAA2013 BMAL1 NOTCH4 CDC50B CRB2 RPL13 TYK2 LMTK1 SLC26A6 OIP5 NOSIP NMB PNPLA6 GSTO1 ADRB2 RABEPK PHB1 EHBP1L1 GPN3 NAGLU SON ERAL1 REV3L RALB HOXA5 SF3A3 PLEKHJ1 H4C8 RASIP1 CCDC200 GAB2 PKD2L1 MARCHF9 ZNF362 B3GAT1 SMU1 ZMIZ1 SLC35E1 SLC5A10 TOP6BL PPP6R1 ZBTB35 GATAD2A REELD1 RHOBTB1 ZC3H4 ARL3 IL33R NSMCE1 COPZ2 NPIPB12 ZNF318 ITIH4 CSNK1G2 SPRYD3 MCTP1 CMTM7 SH2B1 KCTD11 GART CXCR5 ARPC1B BAZ2B CXCL5 KCNE3 LGSN CLN5 SMAD4 NAGA JAKMIP1 PRRT1 SFRP5 LZTFL1 TRIM28 NEMP2 FSCN1 B3GALT2 SLC33A2 ELP2 TNPO3 NDUFAF8 RPS11 TRIM10 ZNF76 CSTPP1 PDIA3 CNIH2 SUOX SPMIP4 LSM2 SCRIB PLEKHA1 FKBPL SELENOP RIT1 LMAN2 CDKN2A TMEM259 SUSD4 ALG5 HPD ELL2 ZNF827 HRAS CPD ANKFY1 C11orf58 TMEM171 ESYT2 BECN1 PHOSPHO1 CARD9 KCNH3 ACTR1B HEXIM2 CDC20 IER3 RWDD2B RGL3 ST13 PM20D1 UBE2E2 UBAP2L SMDT1 C4B GALK1 INTS12 RRAS RARG C12orf57 CNTLN TANC2 PACS1 TNXB SLC45A1 STXBP3 IL7 NFKBIE AS3MT MARCHF5 CDC25B ZKSCAN8 THEMIS SMARCD2 SANBR PSMB7 ADCY7 LCLAT1 BBS12 PLCB3 TRPS1 ZDHHC5 MPV17L2 COLEC11 CNRIP1 PTPRN INHBB CCDC71 COPA PDS5B RPS6KB1 GATA3 AK9 STAT3 SHE RCE1 DHX35 INKA1 CARMIL1 TRIM8 SLC26A1 TBX6 WDR55 DPCD RPRD2 GPR137B MLLT1 ABHD11 ADD3 ARHGEF18 SLC22A15 FBXL20 ACER3 TGOLN2 DTNB SLC35B2 CCDC17 LRRC37A2 BATF3 PARM1 TNFSF12 METTL9 IRX3 LSM14A PPWD1 PRDM11 ARHGAP39 TBC1D15 SCNN1D RBM22 HMCES ANKLE2 PPP2R5B USP4 UGT8 CDKN2D ANP32B PEX13 CTSB PSMD4 ABHD16A HMG20A TSEN34 NUP43 ABHD17C SORCS3 NDRG4 CCS XPNPEP3 GPR137 LMBR1L ANXA6 HLA-DOA SUN2 ATP11A USP47 NDUFS2 EPB41 PANK3 IFNGR2 LTAP1 S1PR1 SPATC1 SLC12A7 TMEM51 CRTC3 ANP32E TAF11 SPNS1 CENPT PPIG FAM167A PSTPIP1 GOLGA4 TNFRSF14 EIF2S2 DHFR2 MMAB C16orf86 BACH2 DNAAF11 KLHL18 UNC50 PEAK1 RGPD8 AGBL5 LRFN4 ZMAT2 PBX2 ING5 SNIP1 HGSNAT TPM3 ARHGAP15 ZNF554 ENDOG FYN H2BC15 FOXO6 ZNF503 PDF MPHOSPH9 DRAM2 HLA-DQB1 MSANTD4 RABGAP1L CCDC12 JKAMP PGBD1 PRSS16 CCZ1 LIMK2 UTP11 NAXE PSME4 CADM4 MAU2 GPBAR1 THAP3 NT5DC2 PRKCQ EAPP PTPN23

Column: 40001_2025_2752_MOESM2_ESM.xlsx-S16-Symbol
Genes (11): CKB SLAMF7 INSR STAT3 IL2RB BLK CD3G IL6R CD247 PLCL1 HSPH1

Column: 40001_2025_2752_MOESM2_ESM.xlsx-S17-probeID
Genes (39): CAPZA1 GPX1 ATF6B ANXA2 TAPBP HINT1 ACE AGFG1 PILRA BTN3A3 GALK1 CRAT NCAM1 MANF ANGPTL3 ARL3 STAT3 CD5L MET MDH1 RNASET2 PLCG2 FLRT3 FGF7 OLA1 KLC1 SHMT1 YWHAB DARS2 TNFAIP3 VNN2 TNFSF15 CREB3L4 MFAP2 CYB5D2 CD58 TIMP4 GSS B4GALT1
